Paper: PMC11724043
Gene lists read by software from the paper's tables and supplementary files (Rummagene). Names were converted to human gene symbols, whatever the organism studied; row order is not kept.

Column: 41467_2024_55642_MOESM12_ESM.xlsx-Sheet1-Unnamed_5; 41467_2024_55642_MOESM14_ESM.xlsx-Figure_4a_b-CCluster; 41467_2024_55642_MOESM14_ESM.xlsx-Figure_4c-Var1; 41467_2024_55642_MOESM14_ESM.xlsx-Figure_4d-ID; 41467_2024_55642_MOESM14_ESM.xlsx-Figure_4f-CCluster; and 6 more
Genes (8): C12orf57 C2 C3 C4A C5 C6 C7 C9

Column: 41467_2024_55642_MOESM12_ESM.xlsx-Sheet1-Unnamed_6
Genes (397): ACAA2 ACADL ADAMTS1 ADAMTS9 ADIRF AEBP1 AGAP1 AGMO AHNAK AKR1B1 AKR1C3 ALB ALDH1A1 ALDOA ANGPTL4 ANK2 ANK3 ANKS1B ANLN AOPEP APCDD1L APOB APOC1 APOL1 ARG2 ARL4C ARL6IP1 ASGR1 ASPM ATP1B1 ATP5MC1 ATP5MC2 ATP5PO ATXN1 AUTS2 B2M BABAM2 BCAS3 BHMT BICD1 BIRC3 BIRC5 BNC2 BRI3 BTBD9 BTF3 BTG1 C12orf57 C1QTNF3 C1R C5orf46 CA2 CACNA2D1 CADPS2 CATSPERB CAV1 CCDC91 CCNB1 CCND2 CCNI CD24 CD63 CD74 CDC20 CDH16 CDH9 CDHR5 CDK1 CDKAL1 CDKN1A CDKN3 CENPF CEP55 CFB CHCHD10 CKS2 CLDN2 CLDN3 CLDN4 CLTRN CLU COL1A1 COL6A2 COL6A3 COL8A1 COMMD6 COX4I1 COX5B COX7C COXFA4L2 CP CPE CREB5 CRIP1 CRYAB CST3 CSTB CTHRC1 CTSD CXCL14 CYB5A CYP1B1 CYP2J2 CYS1 DDIT3 DDIT4 DEFB1 DEGS1 DEPP1 DGKB DIAPH3 DIP2C DLG2 DNAH11 DSCAML1 DYNC2I1 ECT2 EEF1A1 EEF2 EFNA5 EGFR EIF1 EIF3F EMP3 ENPEP EPB41 EPCIP EPHA6 EXOC4 F2R FABP5 FABP6 FABP7 FAM13A FAU FGA FGB FGG FHIT FHL1 FLNA FLRT3 FN1 FOXM1 FOXN3 FOXP2 FRMD4A FRZB FTH1 FTL FXYD2 GABARAP GDF15 GJB2 GLIS3 GLRX GNAS GPC6 GPX2 GPX3 GRIN2A GSTA1 GSTA2 GSTP1 GTSE1 GULP1 H1-4 H2AZ1 H2AZ2 H3-3B H4C3 HAVCR1 HAVCR2 HERPUD1 HGF HJURP HMGB1 HMGB2 HMGN2 HP HSP90AB1 ID1 ID3 ID4 IFITM1 IFITM2 IGFBP1 IGFBP2 IGFBP3 IGFBP5 IGFBP7 IGFN1 IL32 IMMP2L IQUB ITGB8 ITM2B JPT1 JUNB KANSL1L KAZN KCND2 KCNIP4 KCNJ3 KCNMA1 KHK KIF2A KPNA2 KRT18 LAPTM4B LBH LDHB LDLRAD4 LGALS1 LGALS3 LGALS4 LOX LOXL2 LRG1 LRMDA LRP1B LRRTM4 MAD2L1 MAML2 MAML3 MAST4 MBD5 MDK MED13L MID1 MKI67 MME MMP7 MSI2 MSLN MT1X MT2A MTHFD2L MTTP MUC5B MXRA8 NACA NAT8 NAV1 NCAM1 NDUFB2 NEB NEFL NFIA NFKBIA NLGN1 NMB NNMT NOP53 NPM1 NPNT NPR3 NPTX2 NRG3 NSA2 NUPR1 NUSAP1 PARD3 PATJ PDE10A PDE4D PDZD2 PDZK1 PDZK1IP1 PEBP1 PEG10 PFDN5 PGGHG PHLDA3 PIGG PKHD1 PLCB1 PLEC PLEKHA5 PLK1 PLTP PMEPA1 PNCK PNRC1 POGLUT2 PPDPF PPFIBP1 PPP1R1A PRC1 PRELID2 PRIMA1 PTGDS PTGER3 PTGS1 PTH2R PTHLH PTPRK PTPRM PTTG1 RACK1 RAD21 RAN REG1A RHEX RHOB RHOBTB3 RIMS2 RNF128 RNF186 RNF187 RORA RRM2 RUNX1 S100A6 SAA1 SAT1 SBF2 SCAI SCD SCGB2A1 SEMA5A SERINC2 SERPINA1 SERPIND1 SERPINE2 SERPING1 SHANK2 SMC4 SNX29 SOD2 SORBS1 SOX4 SOX5 SOX6 SPARC SPATS2L SPIDR SPON1 SPP1 SQSTM1 SSBP2 STAG1 STMN1 SYNE1 SYNE2 TAGLN2 TBC1D22A TCF12 TEX15 TF TGFB1 TGFBI TGM2 THBS1 TIMP1 TIMP2 TK1 TM4SF1 TMEM45B TMEM98 TMPO TNFAIP6 TOMM7 TOP2A TPK1 TPM1 TPT1 TPX2 TRIM54 TRIO TSC22D1 TSPAN1 TTC28 TUBA1B TUBB TUBB4B TXNIP TYMS UBA52 UBC UBE2C UBE2D2 UBE2S UGT1A6 UNC93A UQCRB UQCRH VCAM1 VCAN VEGFA VNN1 VTN WWOX ZBTB20 ZHX2 ZNF385B ZNF385D

Column: 41467_2024_55642_MOESM14_ESM.xlsx-Figure_3b-features_plot
Genes (33): APOE C1QB CD163 CD3D CD4 CD68 CD79A CD8A CDH5 CNN1 COL1A1 CSF3R FAP FCN1 GNLY KLRD1 MS4A1 MS4A2 MYH11 MZB1 NAT1 PDGFRA PECAM1 SDC1 SLC14A1 TPSB2 UPK1A UPK1B UPK2 UPK3A UPK3B VCAN VWF

Column: 41467_2024_55642_MOESM14_ESM.xlsx-Figure_4h-features_plot; 41467_2024_55642_MOESM14_ESM.xlsx-Figure_S7c-features_plot; 41467_2024_55642_MOESM14_ESM.xlsx-Figure_S7e-features_plot; 41467_2024_55642_MOESM14_ESM.xlsx-Figure_S8e-features_plot; 41467_2024_55642_MOESM14_ESM.xlsx-Figure_S9c-features_plot
Genes (8): B2M CAV1 CD63 HGF SERPINE2 TGFB1 TGFBI TIMP1

Column: 41467_2024_55642_MOESM14_ESM.xlsx-Figure_6e-ligand
Genes (25): ANGPTL4 ANXA1 C3 C4A CCL15 CD70 CSF1 CXCL16 GAS6 GDF15 IGFBP3 IL6 IL7 LGALS9 MDK MIF PPIA PROS1 PRSS3 PTN RARRES2 SEMA3C SPP1 TGFB1 TNFSF9

Column: 41467_2024_55642_MOESM14_ESM.xlsx-Figure_6e-receptor
Genes (23): AXL BSG C3AR1 CCR1 CD27 CD44 CMKLR1 CSF1R CXCR6 F2R FPR1 FPR3 HAVCR2 LRP1 MERTK NUCLEOLIN P4HB PLXND1 PTPRC SDC3 TGFBR2 TMEM219 TNFRSF9

Column: 41467_2024_55642_MOESM14_ESM.xlsx-Figure_S4a_b-features_plot
Genes (86): ADAM19 AHI1 ALOX5AP ANK3 ANXA1 APOBEC3G ARHGAP15 BACH2 BATF CAPG CCL4 CCL5 CCR7 CDC14A CHST11 CRIP1 CST7 CTLA4 CTSC CTSW CX3CR1 CXCL13 CXCR3 DUSP1 FABP5 FGFBP2 FHIT FOS FOXP3 GNLY GZMA GZMB GZMH GZMK H1-5 H4C3 HMGB2 HMGN2 IKZF2 IL7R INPP4B ITM2A JUN KLRB1 LEF1 LGALS1 MAL MAST4 MGAT5 MKI67 NKG7 NOSIP PAG1 PASK PDCD1 PLCB1 PLCL1 PRF1 PTPRJ RORA RRM2 S100A11 S100A4 S100A6 SELL SGMS1 SH3BGRL3 ST8SIA1 STMN1 TBC1D4 TCF7 THEMIS TIGIT TNFRSF18 TNFRSF4 TNFRSF9 TOX2 TSHZ2 TUBA1B TUBB TXK TYMS VAV3 XCL1 XCL2 ZNF683

Column: 41467_2024_55642_MOESM14_ESM.xlsx-Figure_S5a_b-features_plot
Genes (72): ARL15 ATXN1 BACH2 CAPG CCL3 CCL4 CCL4L2 CCR6 CCR7 CD27 CD7 CD74 CEBPD CENPF CHST11 CMC1 COTL1 CX3CR1 CXCL13 EOMES FCGR3A FGFBP2 FOS GNLY GZMA GZMB GZMH GZMK H1-5 H4C3 HMGB2 HOPX IL7R ITM2C JUN KLF2 KLRB1 KLRC2 KLRD1 LAG3 LEF1 LGALS3 LTB MAL MKI67 MT2A NELL2 NOSIP PDCD1 PLCB1 PRF1 PRKCH PTPRJ RABGAP1L RRM2 RUNX1 SELL SFMBT2 SH2D1A SLC4A10 SPON2 STMN1 TCF7 TNFRSF9 TOX TUBA1B TUBB TYMS XCL1 XCL2 ZBTB20 ZNF683

Column: 41467_2024_55642_MOESM14_ESM.xlsx-Figure_S6a_c-features_plot; 41467_2024_55642_MOESM14_ESM.xlsx-Figure_S6a_c-gene_name
Genes (70): ADORA2A BTLA C1QB CCL17 CCL18 CCL20 CCL22 CCL4 CCND2 CCR7 CD163 CD274 CD276 CD40 CD86 CLEC7A CTSA CTSB CTSC CTSD CXCL9 CXCR4 E2F3 EZH2 FN1 FYN HAVCR2 HLA-A HLA-B HLA-C HLA-DMA HLA-DMB HLA-DOA HLA-DOB HLA-DPA1 HLA-DPB1 HLA-DQA1 HLA-DQB1 HLA-DRA HLA-DRB1 IDO1 IL1B IL23A IL4R IRF1 IRF4 IRF5 ITGAV KYNU LAIR1 LYVE1 MERTK MMP14 MMP19 MMP9 MRC1 MSR1 NECTIN2 PTK2 PVR SIRPA SPP1 TGFB1 TNF TNFAIP6 TNFSF12 TYMP VCAN VEGFA VEGFB

Column: 41467_2024_55642_MOESM14_ESM.xlsx-Figure_S6e-features_plot
Genes (9): APOE C1QA C1QB CSF1R CTSA CTSB CTSC CTSD MSR1

Column: 41467_2024_55642_MOESM14_ESM.xlsx-Figure_S6f-gene
Genes (971): A2M ABCA1 ABCC3 ABCC5 ABCG1 ABHD12 ABHD5 ABI3 ABR ACP5 ACTN1 ADA2 ADAM28 ADAM9 ADAMDEC1 ADAMTSL4 ADAP2 ADD3 ADGRE2 ADGRE5 ADK AGTPBP1 AHNAK AHR AIG1 AKNA AKR1B1 ALDH2 ALDOA ALOX5 ALOX5AP ALPK1 ANKH ANOS1 ANPEP ANXA1 ANXA2 ANXA6 AOAH AP1S2 AP2A2 APBB1IP APLP2 APOC1 APOC2 APOE APOL6 APPL2 AQP9 ARF4 ARHGAP15 ARHGAP18 ARHGAP21 ARHGAP22 ARHGAP24 ARHGAP26 ARHGEF10L ARHGEF12 ARHGEF40 ARL15 ARL4C ARL5A ARL6IP5 ARLN ARRB1 ARSA ASPH ATF3 ATF5 ATG16L2 ATM ATOX1 ATP1B3 ATP2B1 ATP2C1 ATP5F1E ATP5ME ATP5MK ATP6V0C ATP6V1F ATP8B4 AXL B2M BBLN BCAT1 BCL2 BCL2A1 BEST1 BHLHE40 BHLHE41 BIN2 BLNK BLOC1S1 BMP2K BNC2 BOD1L1 BRD7 BRI3 BST2 BTG1 BTG2 C12orf57 C1QA C1QB C1QC C1orf162 C2 C3 C3AR1 C5AR1 C9orf72 CADM1 CALHM6 CALM1 CALM2 CALR CAMK1D CAMK2D CAPZB CCDC200 CCDC69 CCDC91 CCL18 CCL3 CCNH CCNL1 CD14 CD151 CD163 CD302 CD36 CD37 CD38 CD44 CD48 CD52 CD55 CD69 CD72 CD74 CD81 CD83 CD86 CD9 CDC42EP3 CDKN1A CDV3 CEBPB CEBPD CELF1 CEP85L CERS6 CFLAR CFP CHMP1B CHST11 CHST15 CIITA CLEC12A CLIP4 CLMN CNPY3 COLGALT1 COPS9 CORO1A COTL1 COX17 COXFA4L3 CPED1 CPPED1 CPVL CR1 CREB5 CREM CRIP1 CSF1R CSF2RB CSF3R CST3 CSTA CSTB CTSB CTSC CTSD CTSL CTSS CTSZ CX3CR1 CXCL16 CXCL9 CXCR4 CYB5A CYP27A1 CYTIP DAB2 DAPK1 DBI DDOST DDX3X DDX3Y DDX5 DENND1B DENND5A DHRS7 DIAPH1 DISC1 DMXL2 DNAJB1 DOCK10 DOCK4 DOCK5 DOK2 DPYD DRAM1 DSC2 DSE DST DTNB DUSP1 DUSP6 DYSF EEF1A1 EEF1B2 EEF2 EFHD2 EGR1 EGR2 EHBP1L1 EIF1 EIF3E EIF4A3 ELL2 ELMO1 ELOB EML4 EMP3 ENG ENO1 ENTPD1 EPB41L2 EPB41L3 EPHX1 EPS8 EPSTI1 ERCC1 ERO1A ETV6 EVI2B EXOC4 EXT1 EYA2 EYA3 F13A1 FABP5 FAM135A FAM20A FARS2 FBP1 FBXL5 FCER1G FCGBP FCGR1A FCGR2A FCGR2B FCGR3A FCGRT FCHO2 FCHSD2 FCN1 FDX1 FGD2 FGD3 FGL2 FGR FHIT FKBP5 FLNA FLOT1 FLVCR2 FMN1 FMNL1 FMNL2 FMNL3 FN1 FNDC3B FOLR2 FOS FOSB FOXN3 FOXO3 FOXP1 FRMD4A FRMD4B FRY FTH1 FTL FUCA1 FXYD5 FYN GADD45B GAL3ST4 GAS6 GBP1 GBP4 GBP5 GCHFR GK GLIPR1 GLIPR2 GLS GLUL GM2A GNA13 GNB1 GNB4 GNG10 GNG2 GPCPD1 GPI GPNMB GPR137B GPR183 GPR34 GPR65 GRB2 GRINA GRN GSN GSTO1 GSTP1 GYPC H1-4 H3-3B HACD4 HAVCR2 HCK HDAC9 HERPUD1 HIF1A HIP1 HIPK2 HIPK3 HIVEP3 HK2 HK3 HLA-A HLA-DMA HLA-DMB HLA-DOA HLA-DPA1 HLA-DPB1 HLA-DQA1 HLA-DQA2 HLA-DQB1 HLA-DRA HLA-DRB1 HLA-DRB5 HLA-E HMGB1 HMOX1 HNRNPA1 HNRNPA2B1 HOOK2 HRH2 HSP90AA1 HSP90AB1 HSPA1A HSPA5 HSPA8 HTRA1 ICAM1 ID2 IDH1 IDH2 IER2 IER3 IFI27 IFI44 IFI44L IFI6 IFITM2 IFITM3 IFNGR1 IFRD1 IGF1 IGF2R IGFLR1 IGSF6 IL17RA IL18 IL1B IL4I1 INSIG1 IPCEF1 IQSEC1 IRAK3 IRF1 IRF8 ISG15 ITGA4 ITGA9 ITGAL ITGAM ITGAV ITM2B ITPR2 ITSN1 JAK2 JAML JAZF1 JMJD1C JUN JUNB JUND KANSL1 KCNMA1 KDM7A KIF13A KIFC3 KLF10 KLF2 KLF4 KLF6 KLF7 KYNU L3MBTL4 LAMP1 LAP3 LAPTM4A LAPTM5 LCP1 LCP2 LDHA LDHB LDLRAD4 LGALS1 LGALS3 LGALS3BP LGMN LHFPL2 LILRA6 LILRB3 LIMD2 LIMK2 LIPA LITAF LMNA LPAR6 LPCAT2 LRBA LRMDA LRP1 LRRFIP1 LRRK1 LRRK2 LSP1 LST1 LTA4H LTC4S LY6E LY86 LYST LYZ MAFB MALT1 MAML3 MAN2B1 MAP3K1 MAP3K8 MAP4K4 MAPKAP1 MAPRE2 MARCKS MARCO MAT2A MBNL1 MBP MCL1 MCTP1 ME1 ME2 MED13L MEF2A MEF2C MEGF9 MERTK METTL9 MFSD1 MGAT4A MGST3 MICU1 MIF MITF MNDA MOB3A MOB3B MPEG1 MRC1 MRC2 MS4A4A MS4A4E MS4A6A MS4A7 MSN MSR1 MT-ATP8 MT-CO1 MT-CO2 MT-CO3 MT-CYB MT-ND1 MT-ND2 MT-ND3 MT-ND4 MT-ND4L MT-ND5 MT-ND6 MT2A MTHFD1L MTSS1 MVB12B MVP MX1 MYADM MYH9 MYL6 MYO1F MYO1G NAAA NABP1 NACA NAMPT NAP1L1 NBEAL2 NCF1 NCF2 NDUFA1 NDUFA3 NDUFB1 NECTIN2 NEDD9 NEU1 NFATC2 NFIA NFKB1 NFKBIA NFKBIZ NICOL1 NLRP1 NLRP3 NOP10 NOTCH2 NPC1 NPC2 NPL NR1H3 NR4A1 NR4A2 NR4A3 NRIP1 NRP1 NRP2 NSA2 NUMB NUP214 NUPR1 OAS1 OLFML2B OLFML3 OLR1 OSBPL3 OSCAR OST4 OTULINL OXR1 P2RY13 P4HB PABPC1 PALD1 PARP14 PARP8 PBX3 PCED1B PCNX1 PDE4B PDGFC PDK4 PDXK PELI1 PER1 PFKFB3 PGD PGK1 PHACTR1 PHF20 PHF21A PID1 PIK3CB PIK3R1 PKM PLAAT4 PLAGL1 PLAU PLBD1 PLD4 PLEC PLEKHB2 PLIN2 PLSCR1 PLTP PLXDC2 PLXND1 PMP22 PNPLA6 PNRC1 POLR2L POU2F2 PPA1 PPARD PPARG PPDPF PPP1R15A PPT1 PRAM1 PRCP PRDM1 PRKACB PRKCA PRKCB PRKN PSAP PSMA7 PSME2 PSME4 PSTPIP2 PTEN PTGER4 PTGS1 PTK2B PTPN1 PTPN12 PTPN6 PTPRE PTPRJ PTPRM RAB11FIP1 RAB20 RABGEF1 RAC2 RACK1 RAD51B RALA RALGDS RANBP2 RAP1GAP2 RAP2B RASAL2 RASGEF1B RASSF3 RASSF4 RBM39 RBPJ RCSD1 REL RGCC RGS1 RGS10 RGS2 RHOB RILPL2 RIPOR2 RMDN3 RNASE1 RNASET2 RNF130 RNF145 RNF149 RNF213 RNF24 ROMO1 RPL10A RPL11 RPL13 RPL13A RPL14 RPL15 RPL17 RPL18 RPL18A RPL19 RPL21 RPL22 RPL23A RPL24 RPL26 RPL27 RPL29 RPL3 RPL30 RPL31 RPL32 RPL34 RPL35A RPL36A RPL37 RPL37A RPL38 RPL39 RPL4 RPL5 RPL6 RPL7 RPL7A RPL9 RPLP0 RPLP1 RPLP2 RPN2 RPS11 RPS12 RPS13 RPS14 RPS15A RPS16 RPS17 RPS18 RPS2 RPS20 RPS21 RPS23 RPS24 RPS25 RPS26 RPS27 RPS28 RPS29 RPS3A RPS4X RPS4Y1 RPS6 RPS6KA3 RPS7 RPS8 RPS9 RPSA RRP12 RUNX1 RXRA S100A10 S100A11 S100A12 S100A4 S100A6 S100A8 S100A9 S100Z SAMD4A SAMD9L SAMSN1 SARAF SASH1 SAT1 SCAMP2 SCARB2 SCD SCLT1 SDC3 SDCCAG8 SDS SEC61G SEC62 SELENOP SELL SEPTIN9 SERF2 SERPINA1 SERPING1 SESN1 SESN3 SFMBT2 SGK1 SGMS1 SGPL1 SH3BGRL3 SH3KBP1 SH3PXD2B SIGLEC1 SKIL SLAMF7 SLAMF8 SLC11A1 SLC16A10 SLC1A3 SLC25A24 SLC25A3 SLC25A5 SLC25A6 SLC2A3 SLC39A10 SLC39A11 SLC40A1 SLC49A4 SLC4A7 SLC8A1 SLC9A9 SLCO2B1 SLCO3A1 SMAP2 SMARCA2 SMCHD1 SMURF2 SNTB1 SNX10 SNX29 SNX6 SNX9 SOCS3 SOD2 SORL1 SPATS2L SPECC1 SPINT2 SPP1 SPRED1 SQOR SRA1 SRGAP1 SRGAP3 SRGN SRPK2 SRSF5 SRSF7 SSBP2 ST3GAL1 ST6GAL1 ST8SIA4 STAB1 STARD13 STAT1 STAT3 STK10 STK17B STK38 STOM STX11 STXBP2 SUCO SULF2 SULT1A1 SUN2 SVIL SYNGR2 TAGAP TAGLN2 TAP1 TBC1D12 TBC1D2 TBC1D22A TBC1D4 TBL1X TBL1XR1 TBXAS1 TCF12 TCF4 TCF7L2 TCIRG1 TEX14 TFEC TFRC TGFBI TGFBR1 THADA TIMP1 TIMP2 TIPARP TKT TLE4 TLR2 TLR7 TM6SF1 TMA7 TMEM123 TMEM131L TMEM176A TMEM176B TMEM51 TMPO TMSB10 TMTC2 TNFAIP2 TNFAIP3 TNFSF13B TNIP1 TNS3 TOMM7 TPI1 TPM3 TPM4 TPT1 TRA2B TRAF3IP3 TREM1 TREM2 TRERF1 TRPM2 TRPS1 TSC22D2 TSC22D3 TSPAN4 TSPO TUBA1A TUBA1B TXN TXNIP TYMP TYROBP UBA52 UBAC2 UBC UBE2D3 UBE2E2 UBE2J1 UBL5 UCP2 UPP1 UQCR11 UQCRQ USP15 USP3 USP6NL USP9X USP9Y UTRN UTY UVRAG VAC14 VAMP5 VAMP8 VASH1 VASP VAT1 VCAN VCL VIM VMO1 VOPP1 VSIG4 VSIR WARS1 WDFY2 WDFY4 WDR74 WWP1 XAF1 XYLT1 YBX3 YPEL3 YPEL5 ZBTB20 ZBTB7A ZDHHC14 ZDHHC20 ZFHX3 ZFP36 ZFP36L1 ZFP36L2 ZNF217 ZNF331 ZNF516 ZNF804A ZNRF2
